Paper: PMC11297042
Gene lists read by software from the paper's tables and supplementary files (Rummagene). Names were converted to human gene symbols, whatever the organism studied; row order is not kept.

Column: 12276_2024_1264_MOESM1_ESM.pdf-2-CFTR
Genes (6): AMELX, SLC24A1, CFTR, XK, ENAM, SLC26A1
